Paper: PMC8226033 (part 1 of 5)
Gene lists read by software from the paper's tables and supplementary files (Rummagene). Names were converted to human gene symbols, whatever the organism studied; row order is not kept.

Column: Table_8.XLSX-CC-Up-Unnamed_6
Caption: Details on the top enriched gene sets in C5 subdomains (CC, BP, and MF) for W3-HT, W3-HM, W12-HT, and W12-HM transcript groups, showing information on individual genes contributed to the enrichments such as original rank and running enrichment score  Click here for additional data file
Genes (466): MCM2, SWI5, POLD4, ATM, DMC1, BUD31, RAD51, SMARCC2, NCOA3, ZRANB3, E2F4, SIN3A, RAD51D, MEF2D, SMARCA1, USP3, ESCO2, IRF4, DLX5, GINS2, HDAC2, DHX9, WAPL, TRPS1, GAR1, POLE4, ARID1A, RING1, IHO1, NR1D1, NFATC1, CENPC, SMARCAL1, ACTR8, XRCC1, SMARCA2, CTNNB1, RBBP4, DNA2, TERF2, TTC21B, ERCC5, SUZ12, SSB, ATRX, CHAF1A, SMARCD1, SUDS3, MIS12, PHF12, ANP32E, NAT10, MEF2A, EME2, CNOT12, RBBP7, RGS12, CHD4, TAF5, ALKBH1, STAT1, TBX6, NUFIP1, SMAD2, WRN, MTA1, UPF1, SPI1, TFPT, CHRAC1, RAD9A, NOL6, PBRM1, ETV3, THRB, CBX1, YEATS4, SIN3B, MTA3, HDAC1, SCRT2, DDX11, ORC6, KAT5, PRPF19, TCF7, HUS1, NUF2, RUVBL1, TRIM24, CCNB1, HMGXB4, KAT8, SNAI2, MBD3, LIG4, TIMELESS, SYCP2, MEI4, H1-0, CDC73, NCOR1, HMGB3, BAZ1B, ESR1, GABPA, TP63, CREB1, SYCE2, SLX4, DNMT3A, WRNIP1, LRPPRC, BCAS2, BAZ1A, KAT7, TONSL, KASH5, RAD1, KLF2, ASH2L, NIPBL, SATB1, CBX7, PINX1, POLR3D, XPA, RIF1, JUNB, MCM5, CHAF1B, ASXL1, NSMF, IRF1, TIPIN, POLE3, CBX5, TFIP11, MEF2C, DCLRE1B, POLR2B, TRRAP, IK, AURKA, MORF4L1, HMGB2, ZNF385A, GATAD2A, PCGF2, MBD2, ASF1B, BRD9, RSF1, TRNP1, DPF1, CDK1, MUC1, SAP130, THOC3, BRCA1, KLF4, SYN1, ASXL2, ADD3, RNF2, JUND, NR1H3, KAT2A, TRIM28, THOC2, BEND3, ORC2, TERB1, TCF4, TBP, CALCOCO1, RSPH1, KMT5C, CREB3L1, LRWD1, KDM1A, ARID1B, TTN, MSH2, SETX, SMARCC1, SMARCA5, TCF12, CDK9, SMC3, MRE11, JUN, INO80, PPARD, NCAPD3, PLCB1, USF1, ENC1, BUB1B, PPP1R10, RAD21, SIRT1, TOP2A, SUN2, NCAPD2, MCRS1, P3H4, TNKS, SUV39H1, TCF3, NBN, MCM3, CDK12, XRCC6, BRCA2, MLH3, RARA, NRIP1, NIFK, APTX, SMARCE1, TOP1, POGZ, RFX3, TAL1, INCENP, RB1, CTC1, ASF1A, PIF1, NABP1, SLX1B, HEY2, UBE2B, PPP1CB, CENPB, DVL3, FER, TERF2IP, KMT5B, PRKDC, SETD1A, SS18L1, CDC5L, TP53, EXOSC9, PML, MCM10, ASXL3, DDB1, SIRT2, POLD2, NDC80, ZEB2, YY2, ERCC4, TEN1, H3-3A, RELA, ORC3, TCP1, PPP1CC, TAF4, LDB1, SMARCB1, ALYREF, CHD3, KIFAP3, RPA3, TELO2, HELB, DFFA, THOC6, PURB, SMC1A, INO80E, XRCC3, YY1, DPF3, MMS22L, HMBOX1, CSNK2A1, INO80C, SMC2, E2F1, NABP2, THOC1, KAT6B, STAG3, CCAR2, RUNX2, STAT6, HMGB1, WDHD1, FEN1, MYOCD, HNRNPU, ZBTB7A, CREBBP, MPHOSPH8, AR, MCMBP, HSPA2, RAD51AP1, ACTL6B, REC8, MEN1, XRCC5, ERCC1, NEK2, NASP, AURKB, MIS18BP1, MCM7, SMCHD1, POLE, KAT6A, IKZF1, NFATC2, IPO4, PLK1, APEX1, DCLRE1C, WBP2, KDM4C, POLA2, HIRA, C14orf39, ING2, POT1, MYC, POLR3GL, H3-3B, RARG, ORC5, SMAD4, PHF10, PRIM1, MCM4, DFFB, PAWR, BPTF, SFR1, SRF, ZNHIT1, UHRF2, EP400, ING3, POLD1, EED, RAD17, BRMS1, KLHDC3, BACC1, SETD3, HAT1, MXD1, ACTL6A, AGO3, CBX8, NCOR2, RRS1, NFRKB, RPA1, BUB1, GATAD2B, PAX6, ACTR5, MLH1, PLRG1, ZMIZ2, CITED2, THOC5, BIRC5, ETAA1, TTI2, NHP2, ACTB, SOX18, RAD9B, POLD3, REPIN1, DSN1, SIRT7, SRCAP, TAF1, ACD, TCF7L2, CECR2, HNRNPC, BRMS1L, POLA1, POLE2, BLM, ATR, HDAC8, BRD4, TP53BP1, CDK13, LRIF1, SPIDR, UBE2A, TOX4, EHMT2, CENPO, PRIM2, MSH6, TARDBP, STAT3, HNRNPK, CDC45, CEBPB, RAD50, RCC1, DPF2, CHEK1, FOXC1, POLR3G, BRD8, PURA, RPA2, CENPA, UCHL5, DCLRE1A, NCOA1, THOC7, MCM6, PCNA, CPSF6, UHRF1, RXRA, FIGNL1, ORC4, PPP1CA, SMAD3, TOPBP1, TERT, PARP1, SP1, GINS4, MAX, CHD5, SMARCD3, RUVBL2, TREX1, NUCKS1, NACC2, SMARCAD1, CHMP1A, TERF1, ZBTB18, INO80B, PPARGC1A, EZH2, WDR82, TNKS2, MTA2, GINS1, SMARCA4, SMARCD2, CBX3, TUBG1, SP100, UBE2I, NCAPH, RBMX

Column: Table_8.XLSX-CC-Up-Unnamed_12
Genes (215): ZNF207, SIN3A, NUP133, UPF1, ACD, WDR82, SUN2, TOX4, KAT8, RTEL1, PTGES3, NCAPD2, CDC73, HNRNPA2B1, ERCC4, SPOUT1, TNKS2, HNRNPU, RAD17, PPP2R5C, STAG2, SS18L1, BRCA2, RAD21, MEAF6, DCLRE1B, PSEN1, TEP1, SEH1L, PURA, ORC5, THOC3, ORC2, CKAP5, CENPB, CSNK1A1, NUP160, PPP1R10, DCTN2, PPP1CA, DYNLL1, DCTN4, MBD6, DAXX, RCC2, BAZ1B, NOAZFP, UVRAG, FBXO28, DDB1, PRKDC, SMG6, TEN1, TP53BP1, SSB, KDM4A, SMC5, NSMCE4A, TERF2, CHAMP1, HJURP, THOC2, SALL1, RANGAP1, SIRT2, PPP2R1A, CENPC, LIG4, NUP107, DYNLT3, TRAPPC12, ZWINT, WRAP53, ALYREF, XPO1, WAPL, DNMT1, NUDCD2, ATR, GAR1, MCM5, TELO2, SMCHD1, STAG1, MSH2, SETX, APEX1, NGDN, XRCC6, NCAPD3, MEN1, PDS5A, KDM4C, XRCC1, SMC3, MIS12, CBX5, RNF8, THOC7, FMR1, NUP98, PML, XRCC3, MAD2L1, PHF6, SKA2, PPP1R12A, NABP2, GPATCH11, CLASP1, MBD5, PPP1CB, CTC1, SMC1A, DNMT3A, MAD1L1, THOC1, H3-3A, CLIP1, NAT10, CENPV, THOC5, MRE11, SEC13, DCTN1, HIRA, CLASP2, DOT1L, PCNA, APC, BOD1, RAD51D, SUMO3, RASSF2, BUB3, RPA1, ORC3, DHX36, CBX3, DYNC1I1, SLX4, ATM, ZW10, DYNC1LI1, NSMCE1, WRNIP1, NDE1, EZH1, LRWD1, ERCC1, TNKS, FEN1, DCTN3, SUGT1, WRN, SCMH1, TPR, PPP2R5A, MCM4, HAT1, NBN, DCLRE1A, PARP1, SMC6, RIF1, ANAPC16, AHCTF1, DYNC1LI2, INCENP, SUV39H1, XRCC5, RPA2, NABP1, NUP85, DCLRE1C, PPP2CB, ZNF276, HMBOX1, TERF2IP, CFDP1, ATRX, PPP1CC, KANSL1, PSEN2, DCTN5, H3-3B, POT1, POLD1, ZBTB48, HSF1, SPAG5, PPP2CA, LRIF1, ORC4, NHP2, PAFAH1B1, NSMCE2, KMT5C, KMT5B, CBX1, PDS5B, ZNFX1, KAT2B, DCTN6, TERF1, TFIP11, MCM7, NDEL1, KDM1A, CENPT, POLR2B, PHF2, MCM6, CTCF, RAD50

Column: Table_8.XLSX-CC-Up-Unnamed_18
Genes (85): NCOA6, EZH2, TRIM37, SUZ12, CHD8, EED, LAS1L, USF1, KDM5A, BACC1, SENP3, BPTF, KMT2D, TEX10, PRDM10, TAF1, HCFC1, KDM5B, KANSL1, MTF2, E2F6, RUVBL2, CXXC1, RNF2, MCRS1, PRMT5, KAT8, EPOP, PAXIP1, KMT2B, HDAC9, KMT2A, MEN1, REST, TAF7, CBX5, KDM6B, POGZ, WDR82, ZNF407, ZNF335, TAF6, PELP1, SETD1A, PHF20, HDAC2, PHF19, AEBP2, TAF4, ZNF507, RBBP7, PRPF31, ZNF513, KDM4A, MAX, INO80C, PRDM4, ZNF451, MGA, HCFC2, KDM5D, KMT2C, PAGR1, WDR5B, RBBP4, UTY, SIRT1, ZNF462, KDM4C, PHF1, RBBP5, ZFP64, RUVBL1, KDM6A, KDM4B, TAF9, EZH1, KDM4D, JARID2, KDM5C, ASH2L, ZNF827, DPY30, SETD1B, WDR5

Column: Table_8.XLSX-CC-Down-Unnamed_6
Genes (85): NCAN, LIPA, GUSB, SDC1, FUCA1, IFI30, NPC2, MAN2B1, NSG2, ACP2, GLB1, TCN2, FMOD, CD74, GBA1, HPSE, ACAN, NEU4, CHID1, LAMP2, CTSD, PDGFRB, SGSH, GM2A, HSPG2, IDUA, VCAN, GPC6, NAAA, ARSA, HSP90AA1, SDC2, NSG1, GPC5, BCAN, RNASET2, PPT1, HYAL1, TPP1, SCARB2, GYG1, HEXA, SDC3, HSPA8, CTSF, LGMN, OMD, CUBN, GPC2, IDS, CSPG5, GPC1, SMPD1, MAN2B2, GNS, NAGLU, PLBD2, PRELP, GPC4, BGN, ATP13A2, PSAP, GALNS, LUM, SDC4, GLA, CTSA, CTSK, PPT2, HEXB, GAA, NEU1, OGN, CTSB, CTSS, CSPG4, AGRN, DCN, TXNDC5, CTSV, ASAH1, GPC3, MANBA, ARSB, GALC

Column: Table_8.XLSX-CC-Down-Unnamed_12
Genes (97): RPL14, RPL39, RPS5, RPL29, RPL27A, RPS23, EIF4G1, RPL18A, RPS17, RPL10A, RPL5, RPS13, RPL27, RPL36A, RPS8, RPS3A, MCTS1, RPS2, RPS27A, RPS4Y1, RPL22, RPL21, RPLP0, RPL13, RPL28, NUFIP1, RPL26, RPS20, RPL35, EIF2AK3, RPS26, RPS28, RPLP1, RPS18, RPS16, RPS7, RPSA, RPS10, RPL13A, SURF6, RPS6, RPL7, EIF2D, RPL23A, RPL4, RPS15, RPL38, ZNF622, RPL37, LARP4, HBA2, RSL24D1, RPL22L1, RPL24, RPS29, RPS12, RPL7A, RPL35A, RPL10, APOD, FXR2, GEMIN5, RPL3, RPL36, MRPL1, RPL32, RPL11, RPL17, PPARGC1A, RPL9, RPS25, RPS21, RPL34, DDX3X, RPS15A, EIF2A, RPL31, UBA52, RPS3, RACK1, RPS14, RPL30, RPS9, RPL18, RPS11, EIF2AK4, RPS19, RPL19, RPL7L1, RPL8, RPS24, RPLP2, RPL12, RPL15, RPL36AL, RPL37A, RPL23

Column: Table_8.XLSX-CC-Down-Unnamed_18
Genes (100): RPS15, UBA52, LARP4, RPS2, EIF2AK4, RPS18, RPS4Y1, RPLP2, RPL34, RPL8, RPL23, RPLP1, RPL31, FXR2, EIF2D, RPS12, RPS7, RPL13, RPL30, RPS21, RPL23A, RPS3, MCTS1, RPS28, RPL5, RPL14, NUFIP1, RPS17, RPL17, RPL21, RPS15A, EIF2AK2, HBA2, RSL24D1, RPL28, DDX3X, RPL24, RPL27A, RPS6, RPS29, RPL7, RPL10, RPL29, RPL22, RPS19, RPL3, RPS27L, RPSA, RPL35, RPS24, RPL39, RPS25, RPL7A, RPL18, RPL7L1, RPL36A, RPS20, RPL11, EIF2AK3, RPL36AL, RPL10A, RPL38, RPL4, RPS14, RPS13, RPL35A, RACK1, RPL37, RPL26, RPS16, RPLP0, ZNF622, EIF2A, APOD, RPL13A, RPS11, RPS8, RPL18A, RPL19, EIF4G1, RPS9, RPL32, MRPL1, RPL15, RPS5, RPL22L1, RPS26, RPL27, GEMIN5, RPS23, PPARGC1A, RPL9, RPS3A, RPS10, SURF6, RPS27A, RPL37A, RPL12, RPL36, RPS27

Column: Table_8.XLSX-BP-Up-Unnamed_6
Genes (211): CCT3, SRSF1, NAF1, MX2, SARNP, HNRNPA3, ZC3H11A, RBM27, TGFBR2, SLBP, UPF2, ZNHIT6, RNPS1, LRPPRC, CCT8, UPF1, UPF3A, HNRNPU, CHTOP, NMD3, DHX9, EIF4E, RBM8A, NUP155, PABPN1, NUP160, TCP1, NXT2, SUPT6H, NUP62, SRSF3, DDX25, DDX19B, SRSF11, NUP188, RAE1, EIF5A2, ATXN2, SHQ1, NCBP3, EXOSC3, NUP153, ZNF385A, NUP210, MAGOHB, THOC6, NUP133, NPM1, NUP93, KHSRP, DDX19A, RBFOX1, FBL, CPSF6, RFTN2, ZFP36, PARN, THOC3, SRSF7, NUP43, RIOK2, MAGOH, DHX36, ZC3H3, THOC2, AHCTF1, ATM, NUTF2, NXF1, G3BP2, SSB, DHX38, NUP98, NXT1, SETD2, UPF3B, ZNHIT3, SMG7, QKI, ENY2, ABCE1, SEH1L, SRSF4, SENP2, RBM15B, NUP54, CCT5, IGF2BP3, PNPT1, RUVBL2, MYO1C, SRSF2, PRPF18, AAAS, ZNF593, MCM3AP, MVP, SMG6, TST, RBM26, EIF5A, DDX39B, FYTTD1, BCCIP, PURA, FMR1, CCT7, SLU7, RUVBL1, CPSF1, NUP35, NUP205, SYMPK, SIDT2, MRPL18, NCBP1, TOMM20, CCT6A, U2AF1, DDX39A, TSC1, AKAP8L, HHEX, GLE1, NUP42, POM121C, ATR, SDAD1, CCT4, NDC1, NUP37, SEC13, XPO5, EXOSC10, CCT2, U2AF1L4, HNRNPA2B1, SMG5, RFTN1, EXOSC2, EIF6, PRPF6, IGF2BP2, CDC40, CPSF2, ARC, U2AF2, DCP2, NOP10, CKAP5, NHP2, CPSF4, FIP1L1, IWS1, MEX3D, THOC5, NUP214, POLR2D, DKC1, PCID2, BICD2, PARP11, TPR, ALYREF, ZFP36L1, WRAP53, XPO7, NUP50, WDR33, TNKS, POLDIP3, HNRNPA1, SNUPN, ALKBH5, YTHDC1, XPOT, SMG1, TERF1, LTV1, BICD1, NCBP2, NUP88, NOP58, HSF1, NUP107, KHDRBS1, CPSF3, SRSF9, RPSA, RAN, AGFG1, SRSF5, SFPQ, RPS15, THOC7, KIF5C, SRSF6, TERF2, SRRM1, EIF4A3, CASC3, PIH1D1, PHAX, FLOT1, XPO1, SIDT1, THOC1, NOL6, NUP85, RANBP17, RRS1

Column: Table_8.XLSX-BP-Up-Unnamed_12
Genes (170): CDH4, PCDHGA5, PCDHGA1, IGSF9B, PCDHGB7, CNTN6, PCDHGA2, IGSF21, NPTN, PCDH11X, LRRC4, PCDHGA6, CXADR, L1CAM, PTPRF, PCDHA4, PCDHAC1, PCDHGB2, MDGA1, TENM3, PCDHA3, PCDH20, CELSR3, CNTN4, PCDH7, FAT1, IL1RAPL1, RIC8A, DAB1, PCDHGA10, NTNG2, SDK2, CLSTN1, FAT4, EFNA5, MAPK7, DCHS1, PCDHA5, ADGRL3, CLSTN3, MMP24, PECAM1, PCDHGA11, PCDHA11, CDH22, ROBO3, SLITRK2, CLDN10, VSTM2L, ADGRL1, CLDN11, PCDHGA4, MYADM, TRO, BSG, CLDN5, SPARCL1, SLITRK1, ITGAM, LRFN3, CADM3, PTPRM, PTPN23, DSCAML1, ITGB1, CDH8, WNK1, NTNG1, SLITRK3, ESAM, CD164, MAG, PKD1, ALCAM, CDH24, LRRC4C, FAT3, PCDHB14, CDH11, KIFAP3, TENM1, ACVR1, PCDHB16, PCDHA13, GPC4, PCDHGA3, PCDH1, CRB2, KIRREL3, NLGN1, AMIGO2, ARVCF, CDH5, PCDHA10, PCDHAC2, NECTIN3, CDH18, PTPRD, PIK3CB, GRID2, ROBO4, PCDHGC3, PCDHGA9, MBP, IL1RAP, CDH12, PCDHGB5, AMIGO1, SDK1, CLDN12, TENM2, CX3CL1, PCDH9, CADM1, FGFRL1, PCDH15, EMB, PCDHGB6, ROBO2, DSCAM, TGFB2, UNC5D, PCDHGC5, PCDHB12, IGSF11, PTPRT, PCDHA7, PCDHGA7, PCDHB15, ANXA3, TGFBR2, PCDH10, LRFN5, FLRT3, CDH10, CDH9, LRFN4, PCDH19, CDH13, CDH6, PCDHGA12, CELSR2, PLXNB2, LRRC4B, CDH19, PCDHGA8, CELSR1, PCDHB8, PCDHGB1, PTPRS, CDH20, ROBO1, CLSTN2, PCDHA6, TENM4, CDH7, MAP2K5, PCDHGC4, ATP2C1, PLXNB3, PCDH8, CNTN2, CDH2, NRXN1, MAPK14, PCDH17, PCDHGB4, NECTIN1, VCAM1, FXYD5

Column: Table_8.XLSX-BP-Up-Unnamed_18
Genes (394): FLCN, KDM2A, KMT5B, JDP2, REST, KMT2E, EZH2, ELK4, UTY, NCOA1, KMT2B, RNF2, HR, CTNNB1, EPC1, APOBEC1, HLCS, KMT2D, ING4, KMT5C, SUV39H2, PHB1, MEN1, YEATS4, KDM5D, CHTOP, HELLS, USP3, KANSL1, SGF29, SREBF1, KAT2A, CTCF, PCGF2, TBL1XR1, EYA4, PWP1, EP400, USP15, IGF2, PRMT7, PRMT3, CLOCK, DPF2, ING2, ZBTB7B, NTMT1, ATG5, TAF5, PINK1, DRD1, UBE2A, ATXN7L3, SKP1, ATF2, PHF20, PRDM4, AKAP8L, PRMT5, VEGFA, MTA1, TAF12, SRCAP, OGT, DDB1, PCGF5, PKN1, BCOR, DPY30, ZNF274, TRIM28, EPOP, AURKA, EYA3, SIRT1, RSF1, KDM3A, KDM2B, KDM1A, CUL4B, MCRS1, KDM6B, NELFE, USP21, SMYD2, TAF1, RYBP, PRDM5, LEO1, TET1, DNMT3B, RLF, MTA2, UBE2B, ING3, CXXC1, CHD5, KDM5C, EHMT2, NAP1L2, MRGBP, MBIP, RPS6KA5, PRKD1, PHF1, LMNA, IWS1, CDK2, MTF2, HAT1, PRKCB, JAK2, BRMS1L, PPHLN1, DPF1, BRCC3, PAXIP1, PRKCD, HIPK4, MEAF6, TET3, MORF4L1, PRKCA, KDM5A, WDR82, SMARCB1, SET, MT3, SFPQ, CCNA2, HDAC1, JADE3, HDAC10, GATA2, MAPK3, RNF8, MTHFR, ZNHIT1, PRDM9, UBR2, JARID2, CDK5, SETDB1, PRMT2, DTX3L, EZH1, USP16, HUWE1, USP7, SETD7, ASH1L, PER2, PRMT6, KANSL2, TADA1, TRIP12, MBD3, TADA2B, DR1, HDAC6, SIN3B, ATM, MBD1, AUTS2, KANSL3, SETD1A, RNF40, NAA50, ARID4A, ZNF335, MIER2, SETD2, CDK9, SETDB2, PAXBP1, NOS1, JADE1, SPI1, TBL1X, TGFB1, ASXL1, NEK11, GTF3C4, TAF7, KDM3B, KDM1B, MSL2, KDM5B, LRRK2, FBLL1, RTF1, EPC2, BEND3, RCOR1, SMAD4, LDB1, UBE2N, MIER1, RIF1, ENY2, RNF20, MORC2, CCNB1, JMJD6, WBP2, COPRS, BRPF1, C6orf89, CTR9, UBR5, POLE4, ELP3, NSD1, HDAC9, BRD8, CARM1, SUPT6H, TET2, EED, PRMT9, BAZ1B, PHF8, NAA60, HDAC7, SMYD3, ATF7IP, KDM4A, RBBP5, SETMAR, AKAP8, WDR5, PAF1, SETD3, PCGF1, MECOM, SIN3A, BAZ2A, RUVBL2, UBE2E1, SKIC8, EP300, ATXN7, HDAC8, MYSM1, ZMPSTE24, SMARCAD1, ATRX, SAP30, JMJD1C, USP22, KAT2B, MAPK8, SUV39H1, NAA40, PRKAA2, SAP30L, HDAC3, KDM4C, SUPT3H, YEATS2, NACC2, PADI6, KMT2A, HDAC11, BRMS1, PCGF6, TAF10, SETD5, NIPBL, PCGF3, PPM1F, TRIM37, MTA3, DOT1L, RBM14, USP51, KDM6A, USP49, PRMT1, TAF9, SIRT2, BCL6, SART3, MPHOSPH8, PHF19, ACTL6A, HCFC1, DNMT1, OTUB1, RNF168, WDR5B, RPS6KA4, DDB2, KANSL1L, CDC73, PIWIL2, KAT6B, PRDM2, TADA2A, DPF3, EID1, WDR70, PRMT8, GTF2B, HDAC5, UIMC1, TAF9B, SIRT7, SIRT3, SETD1B, DMAP1, PAGR1, DNMT3A, MECP2, PHC1, SNW1, PIH1D1, PPARGC1A, SATB1, KDM7A, KMT5A, CHD1, ING5, HDAC4, KAT7, FMR1, BAZ1A, TRRAP, BAP1, KDM4B, MSL3, MORF4L2, SETD6, SNCA, FBL, SUPT7L, HSF4, PHF2, TADA3, ZNF451, MLLT6, CBX8, KAT6A, PRKAA1, MBD2, SUZ12, WAC, EYA2, JADE2, PHF10, POLE3, KMT2C, PRKD2, KDM4D, RING1, KDM8, SMYD1, PYGO2, KAT8, BRD4, VRK1, NOC2L, MAP3K12, BRD1, TAF5L, SKI, EYA1, BRCA2, CTBP1, APBB1, LEF1, TAF6L, SUDS3, MAP3K7, CAMK2D, HDAC2, BRCA1, PADI2, BRD7, ARRB1, RUVBL1, TRIM16, BRPF3, KAT5, ARID4B, ASH2L, UHRF1, NCOA3, CREBBP, CRTC2, MSL1, CHEK1, EHMT1, PRDM16

Column: Table_8.XLSX-BP-Down-Unnamed_6
Genes (235): HSD17B4, CYP27B1, HADH, ACADL, ETFBKMT, SPP1, ADRA2A, ABHD1, NAGA, CPS1, LPIN2, PSAP, FABP5, LRP1, ABHD6, PAFAH1B1, NAPEPLD, CIDEA, CRTC3, PAFAH2, ECI2, LPIN1, SMPD2, PLCB4, PLA2G6, ABCD1, ACBD5, PLA2G15, PNPLA1, HADHB, ABHD12, PLCB2, MLYCD, PLCE1, SLC27A2, SMPD4, ACER3, ASAH2, NEU4, ACAD10, FAAH, PLD1, PLA2G5, NEU2, FGF23, LIPE, GDE1, HADHA, LIPH, GDPD3, PLCD1, PCK2, ECI1, ABHD16A, ABHD4, APOE, PLD4, PAFAH1B3, RARRES2, LIPG, CPT1A, PDXDC1, CPT2, PLCG1, TWIST1, GALC, SCARF1, SCP2, PLCB3, IVD, SMPD1, PLB1, CYP4F12, ADORA1, LGALS12, DDHD1, HSD3B7, MGLL, CYP4F3, ACAD11, ECH1, GCDH, LIPC, ACADVL, PPARA, PDE3B, LPL, PCCA, ETFA, DDHD2, HACL1, AIG1, PNPLA8, GLA, BCO2, ACOT8, ACER2, ACADS, ABHD5, GBA2, PRKCD, CYP27A1, HEXB, PNPLA7, ETFB, PEX2, LIPA, PLCXD2, CNR1, ACOX3, SIRT2, PLCD3, PNLIP, CDK4, AKR1C3, THRA, MCEE, LDAH, PLA2G7, PLIN5, PLCXD3, PLD2, CES5A, CPT1B, PLCH1, PLA1A, PPT1, GPCPD1, PLA2G4E, ASPG, ACAT2, PLD3, FABP3, SLC27A4, MMAA, NCEH1, AKT1, RAB7A, TYSND1, ACAA2, SCARB1, FMC1, HIBCH, PHYH, TRERF1, DECR2, CRAT, MT3, SESN2, PLCB1, IDH1, SMPD3, HINT2, GPLD1, CPT1C, HSD17B11, PLA2G4B, ECHDC1, ACOX1, DAGLA, PAFAH1B2, FUCA1, PNPLA6, CYP46A1, IRS1, LONP2, PLA2G3, PNPLA3, DECR1, FABP7, PEX7, CROT, ACAT1, ENPP2, ACACB, PLD6, ECHDC2, NEU3, ABHD2, GBA1, PLCD4, SPHK1, INPP5F, PECR, SLC25A17, PLA2G12A, TBL1XR1, SRD5A3, SMPDL3B, YWHAH, IAH1, CYP39A1, ABHD3, PLCH2, BDH2, LDLR, AMACR, ABCD2, SNX17, PRKCE, ACAA1, ENPP6, MECR, NUDT19, AUH, PCCB, ACADM, DAGLB, ETFDH, MCAT, ALDH3A2, BSCL2, PLCG2, PLBD2, LPIN3, MTOR, ECHS1, ASAH1, PNPLA2, SGPL1, GDPD1, AKT2, GM2A, PRDX6, PIK3CG, EHHADH, SRD5A1, ABCD3, IRS2, CYP1B1, PPARD, PLA2G4A, PEX13, NEU1, PRKAA1

Column: Table_8.XLSX-BP-Down-Unnamed_12
Genes (94): SRP19, SRPRA, SRP54, RPLP0, RPL26, RPL32, SSR3, UBA52, RPS11, RPL14, RPL13A, SRP9, RPS14, RPS3, RPS12, RPL27A, SEC63, RPL35, RPL36, RPL18A, RPL23A, RPL12, RPS15, RPL35A, RPL31, RPL8, RPS19, RPS21, RPS3A, RPS26, RPS23, RPL37, RPS28, RPL19, SRP72, SRP14, RPL28, SEC61A1, RPL18, RPL24, RPL23, RPS24, RPS25, SRP68, RPS7, TRAM1, SSR2, RPS8, RPL34, RPL29, RPS2, SEC61A2, RPL9, RPS10, RPS17, RPL17, RPL15, RPS9, RPL3, RPL22, RPLP1, RPS6, RPLP2, RPL4, SEC61B, RPL27, RPL5, RPL39, RPS29, RPL36A, RPS27A, RPS4Y1, RPS20, ARL6IP1, RPL7A, RPS15A, RPS5, RPS16, RPL37A, RPL10, RPS13, SEC62, RPL10A, RPL38, RPL13, SSR1, RPL30, RPL7, RPSA, RPL11, RPS18, ZFAND2B, TRAM1L1, RPL21

Column: Table_8.XLSX-BP-Down-Unnamed_18
Genes (96): RPS2, RPLP0, RPS12, RPL14, RPS23, RPL10A, RPL10, RPL5, RPL28, RPS6, RPL18A, RPS14, ZFAND2B, RPS18, RPL8, RPS24, RPS21, RPL35, RPL24, RPL27A, RPS5, RPS10, RPL4, SEC61B, RPL15, RPL22, RPS7, RPL39, RPL23A, SRP9, SSR2, RPL26, RPS15, RPL29, RPS19, RPL36, RPL12, RPL31, RPL19, ARL6IP1, SEC61A2, RPL37A, RPS27, TRAM1, TRAM1L1, SEC61A1, RPL18, RPLP1, RPL35A, RPL21, RPL13A, SSR3, RPL27, RPS3, RPS27A, RPS20, SEC62, SRP72, RPL32, RPL38, RPS11, RPS15A, SRP14, RPLP2, RPL36A, SRP19, UBA52, RPL7, TRAM2, SSR1, SRPRA, RPS4Y1, RPS8, RPS9, RPL30, RPS28, RPSA, RPS26, RPS16, RPL23, RPS17, RPL34, RPL11, SRP54, RPL3, RPL17, SRP68, SEC63, RPL7A, RPL13, RPS25, RPS29, RPS3A, RPL37, RPS13, RPL9

Column: Table_8.XLSX-MF-Up-Unnamed_6
Genes (171): FMR1, L3MBTL2, BCAS3, TONSL, SUPT6H, SART3, BRDT, PRKCB, PHF19, CBX4, UIMC1, PHF2, BRD1, DAXX, NCAPD2, CHD8, APBB1, HPF1, BPTF, SET, KMT2C, ING4, USP16, CHD2, PHF8, IPO7, PSME4, DPF2, WDR5B, ING2, RBBP4, TBL1XR1, BRD3, MTF2, CHAF1B, MSL3, PHIP, PYGO2, TRIM24, KDM4A, PWP1, RNF8, PRMT7, VRK1, RNF20, GLYR1, CD1D, MLLT3, KMT2E, SRCAP, SMARCA4, CKS2, DPF1, HAT1, KMT2D, SGF29, CBX5, CARM1, BAZ1B, NCAPD3, UHRF1, INO80, RCC1, WDTC1, CDYL, USP49, ASF1A, PIH1D1, BRD9, YEATS2, USP3, KDM7A, KAT7, ING3, KMT2A, TBL1X, MLLT10, HINFP, EZH1, SNCA, SMARCA5, ATAD2B, GRWD1, PTMA, JMJD7, PHF6, CHD1, RBBP5, BRD2, CDYL2, DPF3, CBX2, CKS1B, USP15, DEK, NPM1, ING1, KDM8, MBTD1, LRWD1, KDM1B, ATRX, PARP9, VPS72, PYGO1, MYSM1, L3MBTL1, KAT6B, MPHOSPH8, STAT1, RNF168, ZMYND8, CBX8, ASF1B, KDM5A, ANP32E, SFMBT2, DNAJC2, SMARCA2, SPIN4, NOC2L, PHF10, KAT8, PKN1, PRMT6, TDRD3, SUZ12, IPO9, CHD5, NCAPG2, SUPT16H, UHRF2, KAT6A, TAF1, TP53BP1, HJURP, SIRT1, BRD7, TNKS, ANP32B, SPIN1, JAK2, NASP, ING5, WDR5, MSH6, ZMYND11, NPM3, KDM5B, RRP8, SPTY2D1, RSF1, ANP32A, PHF13, KAT5, SAP30L, BRD4, PWWP2A, WRAP53, BAZ2A, TAF7, MCM2, NAP1L2, PHF1, ATAD2, LEF1, COPRS, MLLT6, USP51, DTX3L, SFMBT1

Column: Table_8.XLSX-MF-Up-Unnamed_12
Genes (149): CHD8, SFMBT1, HJURP, SUZ12, RNF20, NCAPD3, KAT6B, KMT2A, TAF1, WDTC1, TNKS, PHF2, COPRS, SMARCA2, PHF13, BRD1, BRD3, CBX4, BAZ1B, SNCA, ATRX, KMT2E, HPF1, UHRF2, SET, ING1, DPF2, ING4, MYSM1, HINFP, PRMT6, HAT1, MBTD1, BRD2, PIH1D1, BCAS3, KDM5A, TBL1X, ATAD2B, BRD7, NOC2L, PHF6, SUPT6H, USP16, RRP8, KMT2C, KAT5, SMARCA4, EZH1, ZMYND11, CARM1, STAT1, PKN1, ANP32E, TP53BP1, RSF1, TONSL, MTF2, KDM5B, CHD2, ING5, USP15, DEK, BRDT, DNAJC2, KDM7A, SAP30L, ING3, CHD1, KAT7, ASF1A, SIRT1, APBB1, ANP32B, MPHOSPH8, TBL1XR1, BPTF, RCC1, BAZ2A, RNF8, PHIP, KAT6A, PYGO2, WRAP53, YEATS2, SART3, JAK2, DTX3L, PHF10, L3MBTL2, SUPT16H, PWWP2A, IPO9, SGF29, PRMT7, SPTY2D1, KMT2D, DPF1, WDR5, ATAD2, CBX5, TRIM24, RNF168, PHF8, VPS72, L3MBTL1, MSH6, ANP32A, INO80, SRCAP, VRK1, PWP1, RBBP5, UIMC1, LRWD1, PTMA, NAP1L2, USP49, NPM1, MLLT10, ING2, PSME4, IPO7, SMARCA5, CHD5, SPIN1, RBBP4, PHF1, FMR1, GLYR1, USP3, KDM1B, MSL3, GRWD1, BRD9, PYGO1, KAT8, CDYL, NCAPD2, MLLT6, NASP, KDM4A, PRKCB, MLLT3, BRD4, ZMYND8, TDRD3, DAXX, CBX8

Column: Table_8.XLSX-MF-Up-Unnamed_18
Genes (166): NPM3, L3MBTL1, CBX5, RNF20, USP15, SRCAP, BRD3, KMT2A, DNAJC2, PHF10, TRIM24, CDYL2, TONSL, BRD9, SART3, PWP1, YEATS2, PHF13, LEF1, PHIP, CHD8, DAXX, BRD2, MPHOSPH8, BPTF, SPIN1, KDM8, USP51, CARM1, ATAD2B, UIMC1, KDM1B, CBX4, GLYR1, DEK, JMJD7, KDM5A, MLLT3, SFMBT2, VRK1, CBX2, TAF1, ANP32B, STAT1, PHF8, INO80, PHF19, FMR1, ZMYND11, ATRX, TP53BP1, PTMA, DPF3, ING3, CHD5, PRMT6, NOC2L, BRD7, SET, CHD1, HINFP, PARP9, ING2, ING5, SAP30L, DPF2, MBTD1, PIH1D1, USP49, KDM4A, BRD1, TBL1XR1, ATAD2, MYSM1, MCM2, NASP, NCAPD3, KDM5B, MSL3, RRP8, VPS72, SPTY2D1, LRWD1, NCAPG2, ING1, JAK2, USP3, CDYL, PHF6, MLLT10, SMARCA5, BCAS3, MLLT6, HAT1, RSF1, ING4, SUPT16H, KMT2E, SUPT6H, RNF8, ANP32A, CBX8, UHRF2, WDR5, KAT6A, KAT6B, MSH6, PHF1, EZH1, ZMYND8, TDRD3, KAT5, KMT2D, ANP32E, RCC1, RNF168, SIRT1, KAT7, NAP1L2, IPO9, APBB1, SUZ12, PKN1, KMT2C, HPF1, SFMBT1, DPF1, NCAPD2, SNCA, BRD4, GRWD1, SMARCA4, COPRS, KDM7A, WRAP53, WDTC1, RBBP4, PWWP2A, UHRF1, KAT8, USP16, PSME4, MTF2, PYGO2, DTX3L, BAZ2A, TBL1X, SGF29, HJURP, CKS1B, L3MBTL2, NPM1, BAZ1B, ASF1A, PHF2, CHD2, WDR5B, PRKCB, RBBP5, TAF7, PRMT7, IPO7, SMARCA2, TNKS, PYGO1, BRDT

Column: Table_8.XLSX-MF-Down-Unnamed_6
Genes (288): SLC32A1, SCN5A, KCNN1, ATP1B3, SCN2B, KCNIP4, KCND1, SLC46A1, ATP6V1B2, TRPM2, SLC8A2, TMEM38B, SLC6A15, KCNF1, SLC20A1, ATP5F1C, SCN3A, SCN4B, COX7A2L, SLC6A11, KCNIP3, KCNA4, SLC9A6, KCNT2, KCNK4, SLC4A11, ATP6V0E1, SLC9A7, KCNK6, COX4I2, KCNMB1, KCNN2, SLC12A2, SLC6A16, KCNQ5, KCNK12, SLC1A3, KCNK2, KCNH8, SCN8A, SLC20A2, CYB5A, ATP2C1, ATP6V1C1, SCN1A, SURF1, MT-ATP8, ATP5ME, ATP6V1C2, SLC9D1, KCNH3, KCNC4, CLCN4, SCNN1A, SLC11A1, SLC12A9, COX4I1, ATP5F1D, SLC45A4, KCNMA1, KCNK10, SLC12A3, KCNG3, ATP1B2, KCNJ11, COX7A1, GRIK2, KCNH5, SLC41A1, ATP6V1H, SLC9A1, KCNJ13, SLC17A7, SLC12A8, SLC38A1, ATP1A1, KCNH1, SLC18A2, ATP6V1G1, SLC4A8, AQP1, FXYD2, KCNIP2, SLC6A12, SLC15A3, ATP6V0E2, SCN3B, KCND3, SLC9A9, SLC36A2, NNT, SLC22A3, KCNJ6, KCNJ4, GRIK1, SLC2A8, KCNB1, SLC12A6, KCNH6, SLC36A1, COXFA4, HCN3, CNNM4, ATP6V1G2, TCIRG1, ATP5MG, SLC12A5, KCNH2, TMEM38A, SLC10A4, SLC2A13, GRIK4, COX5B, KCNV1, KCNG1, KCNJ3, KCNA6, ATP5MC2, SLC45A1, ATP6V0A1, SLC6A17, KCNS3, MTMR6, HCN2, KCNE4, KCNQ3, SLC9B2, ATP6V0D1, KCNK13, ATP2C2, SLC15A2, SLC1A2, SLC24A5, NALCN, KCNQ2, ATP5PO, COX5A, KCNU1, SLC5A5, ATP5F1B, SLC15A4, SLC6A9, KCNS2, SLC3A2, SCN10A, SLC8B1, OTOP2, ATP5PF, SCN7A, KCNK9, KCNIP1, SLC4A10, KCNAB1, SLC6A1, ATP6V0A2, SLC8A3, KCNJ8, COX10, KCNE5, ATP6AP1, ATP2A1, SLC4A4, SCN2A, KCNH4, COX6C, SLC2A9, KCNJ10, KCNC1, SHROOM2, LRRC55, ABCC8, KCNJ5, ASIC1, SLC45A3, SLC9A8, KCNG4, COX11, KCNMB2, SNAP25, SLC1A6, CLCN3, KCNH7, SLC17A5, SLC2A12, SLC6A7, PKD2, SLC4A7, COX7C, ATP5MC1, SLC9A2, SLC2A6, COX6B1, ATP6V1F, ATP4A, ATP1A3, SLC2A10, KCNK5, KCNT1, KCNA3, KCNG2, SLC5A7, COX7A2, SLC6A8, ATP5F1A, COX7B, KCNAB2, SLC13A3, ATP2A2, SLC8A1, SLC5A3, KCNC3, KCND2, SLC13A5, COXFA4L2, ATP6V1A, KCNMB4, ATP5F1E, LRRC26, ATP5MC3, GRIK3, SLC6A20, SLC6A6, KCNB2, ASIC4, ATP1B1, SLC24A2, ASIC2, KCNAB3, MT-CO2, HCN4, SLC9A5, KCNJ2, KCNQ4, SLC5A6, SCN9A, SLC23A2, SLC9A3, SLC5A11, HCN1, KCNK3, KCNQ1, SLC12A4, ATP1A2, HVCN1, ABCC9, CLCN5, KCNJ16, SLC25A3, ATP6V1E1, KCNS1, SLC12A7, ATP6V0C, ATP2A3, SLC24A3, KCNN3, SLC33A1, MT-CO1, SLC9A4, KCNC2, LETM1, MT-CO3, COX6A2, ATP6V0B, COX15, ATP5PD, SCN1B, ATP6V0A4, COX8A, KCNA5, LRRC38, KCNA2, SLC33A2, ATP6V1D, SLC11A2, SLC1A1, SLC13A4, KCNJ14, KCNJ12, SLC6A13, COX6A1, MT-ATP6, KCNJ9, GRIK5, KCNK1, TMEM175, HPN, KCNA1, SLC24A4

Column: Table_8.XLSX-MF-Down-Unnamed_12
Genes (145): MRPS18C, MRPL42, RPL35, RPL28, RPS17, MRPL47, RPL30, RPS5, RPS19, MRPS12, RPS3A, RSL24D1, RPS15, MRPS2, MRPL11, RPL7, MRPL46, MRPL17, MRPL22, RPL17, RPS21, RPL10, MRPL3, RPL36, RPS11, MRPL57, SRBD1, MRPS18B, RPL5, MRPL35, RPS7, MRPS7, MRPS33, RPL23A, RPL11, MRPL14, MRPL28, RPL29, RPL19, RPS3, MRPL34, RPS14, RPL27A, MRPS35, RPL9, MRPL33, MRPS22, MRPL55, RPS16, MRPS15, RPL8, RPS8, RPS12, RPS20, MRPS5, RPL37, RPL24, RPL31, RPS27A, MRPS18A, RPL23, MRPL32, MRPL18, RPL22, MRPL9, MRPS14, MRPL10, RPL14, RPL7A, RPS10, RPS29, NDUFA7, MRPS23, MRPS17, MRPL19, MRPL16, UBA52, MRPS30, MRPS16, RPS4Y1, RPL39, RPL15, RPS2, RPS15A, MRPL49, RPL38, MRPS21, RPL26, RPL37A, RPS26, RPS28, RPL27, RPL13A, MRPL24, MRPS11, MRPL13, MRPS34, RPSA, RPL21, MRPL37, MRPS24, MRPL4, RPL18, MRPL41, RPL36AL, MRPL1, RPLP2, RPS13, DAP3, MRPL15, RPL4, MRPS31, RPL34, RPL36A, MRPS9, RPS18, RPS24, RPL12, MRPL30, RPL18A, RPL35A, RPS9, MRPL27, MRPL54, MRPL43, MRPS25, RPLP1, MRPL21, RPL7L1, KGD4, MRPL51, MRPL20, RPS23, RPL32, RPS6, RPL13, MRPL52, MRPL2, MRPL36, MRPL12, RPL3, MRPS6, RPL22L1, RPL10A, RPLP0

Column: Table_8.XLSX-MF-Down-Unnamed_18
Genes (148): RPL36AL, MRPS6, MRPS21, RPS27, MRPS31, RPS4Y1, RPL27A, RPL11, MRPL37, RPS13, MRPL4, MRPL28, RPL34, MRPS17, RPL7A, MRPL42, RPL8, RPLP0, MRPS24, MRPS18B, MRPL23, RPL37, RPS16, MRPL33, MRPL9, RPL22, MRPL36, MRPL47, RPS8, MRPL51, RPL4, RPL31, MRPS34, RPS9, MRPL1, MRPL34, RPL13A, RPL10A, UBA52, RPS27L, MRPL43, RPL36A, RPLP2, RPS26, RPS15, RPS24, NDUFA7, MRPL19, RSL24D1, RPL17, RPS3A, MRPS16, RPL22L1, RPS23, MRPL21, RPSA, MRPS22, MRPS30, MRPL55, MRPS35, RPL32, MRPL15, RPL38, RPL19, MRPL46, RPL21, DAP3, RPL18A, MRPL11, RPS7, MRPS15, RPL3, RPL23A, MRPL17, RPS27A, MRPL35, MRPL18, MRPL20, MRPL22, MRPS7, RPL10, RPL14, MRPL14, RPL36, RPS10, RPL18, RPS20, MRPL54, MRPS25, MRPS2, RPS17, RPS18, MRPL10, RPS5, RPL39, RPL29, RPS6, RPS12, RPS14, MRPS9, RPL13, RPS19, MRPS23, MRPL24, RPL28, RPS21, MRPL32, MRPL27, RPL30, KGD4, MRPL13, MRPL57, RPS2, MRPL30, RPS11, MRPS11, RPS15A, MRPL52, RPL24, MRPL2, RPL27, RPL9, MRPS18C, MRPS14, RPS29, RPL5, SRBD1, RPL23, RPL26, RPS3, MRPL41, MRPS33, MRPS12, MRPS5, RPS28, RPL35A, MRPL3, MRPS18A, RPL35, MRPL16, RPL37A, RPL7, RPL7L1, MRPL49, RPLP1, RPL15, MRPL12, RPL12
